Paper: PMC5123432
Gene lists read by software from the paper's tables and supplementary files (Rummagene). Names were converted to human gene symbols, whatever the organism studied; row order is not kept.

Column: v1.xml-Table_1-Protein
Genes (10): S100A12, S100A13, S100A16, S100A7, S100A5, S100A3, S100B, S100A6, S100A1, S100A2
